Paper: PMC5932448
Source: Rummagene, which extracts columns of genes from supplementary tables. Genes are given as human symbols even where the study used another organism, and not in the table's order.

Column: 3985154.f1.docx-0-All_subjects; 3985154.f1.docx-0-HC; 3985154.f1.docx-1-Variables
Caption: Table A: the table shows OPLS regression of mean PPT using cytokines as regressors in all subjects taken together and in CON. VIP > 1.0 is significant. The sign of CoeffCS and p(corr) shows the direction of the correlation. Thus, negative values indicate that this variable is low in FMS and a positive value that this variable is high in FMS. The three bottom rows report R 2, Q 2, and CV-ANOVA (P value). Table B: OPLS regression of PDI in FMS using cytokines as regressors. VIP > 1.0 is significant. The sign of CoeffCS and p(corr) shows the direction of the correlation. Thus, negative values indicate that this variable is low in FMS and a positive value that this variable is high in FMS. The three bottom rows report R 2, Q 2, and CV-ANOVA (P value). Table C: PCAs of changes in cytokines and clinical psychometric instruments in both intervention groups taken together. Two significant components (p[1] and p[2]) were obtained. For each component are reported the loadings of the variables. High absolute loadings are most important for the component. Variables with high absolute loadings are intercorrelated; the same sign indicate a positive intercorrelation while different signs for two variables with high loadings indicate a negative correlation. R 2 and Q 2 are reported for each significant component at the two bottom rows. The loadings of the most important variables for the two components are denoted with bold type. See also Figure 1. Table D: PCAs of baseline cytokine levels and changes in psychometric instruments in both groups taken together. Two significant components (p[1] and p[2]) were obtained. For each component are reported the loadings of the variables. High absolute loadings are most important for the component. Variables with high absolute loadings are intercorrelated; the same sign indicate a positive intercorrelation while different signs for two variables with high loadings indicate a negative correlation. R 2 and Q 2 are reported for each significant component at the two bottom rows. The loadings of the most important variables for the two components are denoted with bold type  Click here for additional data file
Genes (8): CCL11, CCL2, CXCL10, IL10, IL17A, IL1RN, IL2, IL6

Column: MI2018-3985154.nxml--Cytokine
Caption: **Table 5**  Changes in cytokine levels before and after the interventions in women with fibromyalgian = 49BeforeIFN-γIL-1βIL-2IL-6IL-8IL-10IL-17ATNF-αIL-1raIP-10MCP-1eotaxin
Genes (8): CCL2, CXCL10, IL10, IL17A, IL1B, IL1RN, IL2, IL6

Column: MI2018-3985154.nxml--pg_mL
Caption: **Table 5**  Changes in cytokine levels before and after the interventions in women with fibromyalgian = 49BeforeIFN-γIL-1βIL-2IL-6IL-8IL-10IL-17ATNF-αIL-1raIP-10MCP-1eotaxin
Genes (9): CCL11, CCL2, CXCL10, IL10, IL17A, IL1B, IL1RN, IL2, IL6
